Paper: PMC6525975
Source: Rummagene, which extracts columns of genes from supplementary tables. Genes are given as human symbols even where the study used another organism, and not in the table's order.

Column: 12891_2019_2596_MOESM1_ESM.docx-0-Supplementary_Table
Caption: on a LightCycler (Roche Diagnostics, Basel, Switzerland), using gene-specific primers and probes (Additional file **1**)  Table S1. Supplementary Table. (DOCX 22 kb)
Genes (10): BGN COL11A1 COL11A2 COL2A1 COL9A1 COL9A2 COL9A3 DCN FMOD GAPDH
